Paper: PMC9079411
Gene lists read by software from the paper's tables and supplementary files (Rummagene). Names were converted to human gene symbols, whatever the organism studied; row order is not kept.

Column: RA-008-C8RA01627E.nxml--Etching_condition
Caption: to ensure reproducibility (Fig. 1d). The conditions for all the experiments are detailed in **Table 1**  The investigated etching conditions and calculated cell potentials using Nernst's equationC1C2C3aC3bC3cC3dC4C5C6
Genes (5): C3, C6, C5, C2, C4A
